Paper: PMC3208622 (part 3 of 3)
Gene lists read by software from the paper's tables and supplementary files (Rummagene). Names were converted to human gene symbols, whatever the organism studied; row order is not kept.

Column: pone.0027355.s005.xls-SKBR3_Genes-Unnamed_14
Genes (879): ABCA3, ABLIM1, ABTB2, ACAD11, ACER3, ACLY, ACSF2, ACSL5, ADA2, ADAMTS6, ADAMTS9, ADGRA3, ADGRE1, ADGRL2, ADI1, ADIRF, ADM, ADRB2, AEN, AFP, AIMP2, AKAP12, ALDH1A3, ALDH5A1, ALDH7A1, AMACR, AMDHD2, AMMECR1L, ANGPTL4, ANKRD10, ANXA2R, ANXA6, APOBEC3G, APOL1, APOL6, ARHGEF17, ARHGEF6, ARL15, ARL4D, ARL5B, ARL6IP5, ARLN, ARMH4, ASB1, ASB8, ASPM, ASS1, ATF5, ATP10A, ATP13A3, ATP6V0A2, AUNIP, AVL9, AVPI1, BACE1, BAMBI, BATF3, BBS12, BBS2, BCKDHB, BCL11A, BEND6, BEX3, BICD1, BID, BIVM, BMAL2, BOD1L1, BPTF, BRAF, BRAP, BRD8, BTBD2, BTD, BTG3, BTN3A1, BTN3A2, C10orf88, C11orf24, C11orf52, C19orf18, C1RL, C2orf72, C3, C3orf52, C5orf34, C6orf52, CA13, CABLES1, CACHD1, CACNB3, CADM1, CALB1, CALCOCO1, CALD1, CAMK2D, CAMK2G, CAMTA1, CAND2, CAPRIN2, CARD10, CASP6, CAVIN1, CBY1, CCDC125, CCDC14, CCDC68, CCDC92, CCL26, CCNA1, CCNB1, CCND1, CCNG2, CCP110, CD109, CD302, CD9, CD99L2, CDC25A, CDC34, CDCP1, CDH13, CDK19, CDKN1A, CDKN2AIP, CDV3, CEBPB, CEBPG, CELSR2, CENPC, CENPE, CENPF, CEP120, CEP152, CEP162, CEP290, CETN2, CFAP300, CFAP69, CFB, CHKA, CHKB, CHST11, CLDN1, CLDN14, CLDN23, CLK2, CLYBL, CMPK2, CMTM7, CNIH3, CNN2, CNTNAP1, COA7, COL18A1, COL1A1, COL1A2, COL7A1, COQ10B, CORT, CPEB3, CREB5, CREBRF, CRIP2, CRISPLD1, CRYAB, CSGALNACT1, CSRNP2, CSTPP1, CTH, CTNNBIP1, CTNS, CUL7, CXCL2, CXCL8, CXXC5, CYP1B1, CYP27C1, CYP51A1, CYRIA, DACT1, DCAF6, DCAF8, DCDC2, DCUN1D3, DDIT3, DDX21, DDX60L, DECR1, DECR2, DENND2A, DEPDC1B, DEPDC7, DFFB, DGKI, DGLUCY, DHCR24, DHCR7, DHX32, DHX40, DIXDC1, DKC1, DLGAP5, DNAL4, DNM1, DOCK11, DPCD, DPP3, DPYD, DRC4, DST, DUSP1, DUSP3, DUSP4, DYNC2LI1, DYNLT2B, DYSF, E2F7, EFEMP1, EFEMP2, EFHC1, EFHD1, EFNA1, EFNA4, EHBP1, EIF4EBP1, ELFN2, ELL2, ELOVL6, EMG1, ENGASE, ENOSF1, EPM2AIP1, EPS8L2, EPSTI1, ERAP1, ERCC5, ERMAP, ERRFI1, ETV5, EVL, F12, FADS2, FAM114A1, FAM169A, FAM229B, FAM234A, FAM24B, FAM89B, FAM8A1, FANCE, FANK1, FBXO3, FBXO43, FBXO9, FBXW9, FCSK, FDPS, FGF2, FGF5, FIGNL1, FLCN, FMNL1, FMNL2, FNDC3B, FOLR1, FOSL1, FOXC1, FOXO4, FOXQ1, FUT4, FXR1, FYN, FZD2, GAA, GABARAPL1, GADD45A, GALNT12, GALNT3, GAN, GAREM2, GATA6, GBP3, GCC2, GCH1, GCLM, GCNT1, GFPT1, GIP, GJA1, GLIPR2, GLRX2, GLS, GMPR2, GOLGA8A, GOLGB1, GOT1, GPR137B, GPT2, GRAMD2B, GRB10, GSDMB, GSTA4, GSTM4, GSTO2, GSTT1, GTPBP10, GYS1, H2AC16, H2BC12, H2BC21, H3C10, HACD4, HARBI1, HAS3, HAUS2, HBEGF, HCFC1R1, HGSNAT, HIBCH, HMGA1, HMGA2, HMGCR, HMGCS1, HNF1B, HOOK2, HOXA13, HOXB3, HOXB8, HRH1, HSD17B6, HSF2BP, HSPA1B, HSPA5, HTRA1, HYCC1, ICAM3, IDH2, IFI27, IFI35, IFI44, IFI6, IFIH1, IFIT1, IFT122, IFT172, IFT22, IFT57, IFT70A, IFT80, IFT88, IGDCC4, IGFBP1, IGFBP5, IL15RA, IL32, IL6, IL6ST, INHBA, INHBE, INO80D, INPP4B, INSIG1, IQCK, IRAK2, IRF7, IRF9, ISG15, ISL2, ITPR1, ITPRIP, IVNS1ABP, JDP2, KBTBD3, KCNMB4, KCTD1, KCTD5, KIAA0586, KIF12, KIF9, KIZ, KLF10, KLF9, KLHDC3, KLHDC8B, KLHDC9, KLHL29, KRCC1, KRT81, KRT86, LAMC2, LENG8, LETM2, LFNG, LGR4, LHFPL2, LIAS, LIF, LIN54, LIN9, LONRF1, LRIG3, LRRC27, LRRC37A3, LTO1, LUC7L, LUC7L3, LURAP1L, LXN, MAD1L1, MAFG, MAGEB2, MAGED1, MAGED2, MAGEH1, MAGI3, MAL, MAL2, MANEAL, MANSC1, MAP3K7CL, MAP9, MATCAP1, MATN3, MB21D2, MBTPS1, MCCC1, MECOM, MED10, MED11, MED24, MEGF9, MEIS1, METTL17, MFAP3L, MFHAS1, MICAL3, MICALL1, MID1, MIIP, MINAR1, MINK1, MITF, MKI67, MKX, MLLT3, MMACHC, MMD, MMP13, MMP19, MOCOS, MORN2, MOSPD3, MOXD1, MPP1, MPPE1, MPV17L, MRAP2, MSH5, MSMO1, MSX2, MT1F, MTERF2, MTFR1L, MTHFSD, MUC1, MVD, MXD1, MXRA5, MYC, MYCBP, MYD88, MYL6B, MYLK, MYO5C, NADSYN1, NAMPT, NAV1, NCBP3, NCOA7, NEDD1, NEDD4, NEIL1, NEMF, NEMP1, NEXN, NFE2L3, NFIL3, NHSL3, NIBAN1, NINL, NIP7, NIPAL3, NIPSNAP1, NKTR, NME7, NOCT, NOP16, NPHP4, NPNT, NR2F2, NRBP2, NREP, NRM, NT5E, NTN4, NUDT15, NUDT2, NUMA1, NUP35, NUP50, OAF, ODC1, OLFML2A, OLFML3, ORC6, OSBPL2, OSBPL3, OSBPL9, OSGIN1, OSTM1, P4HA1, P4HTM, PACC1, PAK1IP1, PAK4, PANX1, PAQR3, PAQR7, PARP12, PARP9, PAXBP1, PCDHB10, PCDHB14, PCDHB16, PCDHB2, PCED1B, PCNT, PCYOX1, PDCD4, PDE12, PDGFA, PDGFC, PDRG1, PDXDC1, PELI2, PER2, PEX11B, PEX11G, PF4V1, PFDN2, PFKL, PHGDH, PHKA2, PHLDB1, PI3, PID1, PIGZ, PILRB, PIM3, PIMREG, PINX1, PITPNC1, PKIA, PKMYT1, PLAC8, PLAGL2, PLAT, PLAUR, PLCE1, PLCG2, PLEKHA2, PLEKHF1, PM20D1, PMAIP1, PMEPA1, PMVK, PNN, PNPLA6, POLR1G, POLR3G, POLR3K, PON2, POPDC3, PPCDC, PPIF, PPP1R15A, PPP3CC, PPP6R2, PRDM1, PRKAB1, PRMT2, PRMT2IP, PRMT3, PRNP, PROM2, PROSER2, PRRX2, PSAT1, PSG4, PSG9, PTGES, PTMS, PTN, PTOV1, PTPDC1, PTPN13, PXDC1, PYCR3, PYROXD2, QPCT, QPRT, QTGAL, RAB3IL1, RAE1, RAG1, RAP1GAP2, RARRES2, RASD2, RASSF1, RASSF2, RBKS, RBM47, RBM6, RBMS3, RBP7, RCAN1, RECK, RETREG1, RFWD3, RGS2, RHEX, RIGI, RMC1, RMI2, RNASET2, RNF135, RNF182, RNF212, RPL22L1, RPP25, RPP40, RPRML, RRAGC, RRBP1, RRN3, RRP9, RSRP1, RTL8C, S100A5, S100A8, S100A9, S100P, SAMHD1, SAMTOR, SC5D, SCN2A, SCO2, SCP2, SCRN2, SDC2, SEC24D, SELENOM, SEMA3B, SEMA3C, SEMA6B, SERINC2, SERPINB5, SERPINE1, SESN2, SFN, SFXN2, SFXN3, SGK1, SGSH, SGSM2, SGSM3, SH3BGRL, SH3BP5L, SH3GL3, SH3PXD2A, SH3RF3, SHF, SHLD1, SHROOM3, SIAH1, SIDT2, SLC10A4, SLC11A2, SLC12A8, SLC16A5, SLC1A5, SLC22A1, SLC22A15, SLC25A33, SLC27A1, SLC2A10, SLC31A1, SLC31A2, SLC35F3, SLC35G2, SLC37A4, SLC38A1, SLC38A6, SLC3A2, SLC44A3, SLC66A1, SLC7A1, SLC7A5, SLC7A7, SLCO4A1, SLFN11, SMARCA1, SMIM14, SMIM29, SMPD1, SNRNP70, SNX14, SNX24, SNX8, SOCS6, SOWAHC, SOX12, SPAG1, SPATA20, SPATA7, SPG7, SPIDR, SPP1, SPRTN, SPRY2, SPRY4, SRFBP1, SRI, SSBP2, STAMBPL1, STBD1, STEAP1, STEAP3, STK10, STK16, STK17A, STK36, STX3, SUGP2, SULF2, SUSD1, SUSD5, SYNE1, SYT16, TAF4B, TAGLN, TBC1D8, TBCK, TCEA3, TCEAL6, TCF25, TCF4, TCIM, TCN2, TCTN1, TDRD3, TFAP2A, TFEB, TGDS, TGFB1, THAP10, THBD, TIGAR, TINAGL1, TIPARP, TM4SF1, TMCO6, TMEM101, TMEM141, TMEM161B, TMEM256, TMEM268, TMEM47, TMEM67, TMEM8B, TMOD1, TMSB15B, TNC, TNFAIP8, TNFRSF10A, TNFSF10, TNS2, TNS3, TOP2B, TOP6BL, TPBG, TPD52L1, TPM1, TPPP, TRIB3, TRIM21, TRIM25, TRIM36, TRIM52, TRIM6-TRIM34, TRPM4, TRPS1, TRPV1, TSEN15, TSLIG2, TSPAN1, TSPAN12, TSPAN13, TSPYL4, TTC23, TTC3, TTC32, TTLL5, TUBA1A, TUBA4A, TXNRD2, UBIAD1, UBR4, UBXN8, UCP2, UGCG, ULBP2, UNC45A, UNC5CL, URB2, USP31, USP54, VCAN, VMA12, VPS36, WDR19, WDR35, WDR53, WDR54, WDR91, WDTC1, WFDC2, WNT5A, WSB1, WWTR1, XAF1, XPO4, ZBTB21, ZC3H12A, ZC3H12C, ZC3H8, ZCCHC2, ZDBF2, ZFAND2A, ZFP30, ZMYM3, ZNF22, ZNF248, ZNF267, ZNF280B, ZNF280C, ZNF300, ZNF331, ZNF418, ZNF439, ZNF469, ZNF512B, ZNF518A, ZNF565, ZNF570, ZNF571, ZNF586, ZNF652, ZNF669, ZNF670, ZNF692, ZNF697, ZNF83, ZNF850, ZNF862, ZPR1, ZSCAN26, ZSCAN31

Column: pone.0027355.s005.xls-SKBR3_Genes-Unnamed_18
Genes (727): AASDH, ABCA3, ABLIM1, ACAD11, ACADSB, ACER3, ACSF2, ACSL5, ADAMTS9, ADGRA2, ADGRE1, ADGRL1, ADGRL2, ADIRF, ADRB2, AEN, AFP, AGGF1, AHNAK2, ALAS1, ALDH1A3, ALDH5A1, ALDH7A1, ALG10, ALPK1, AMACR, ANGPTL4, ANKRD12, ANTXR2, ANXA2R, APOBEC3B, APOL1, ARHGAP19, ARHGEF10L, ARHGEF17, ARHGEF26, ARHGEF6, ARL5B, ARMH4, ASF1B, ASIC1, ASS1, ATIC, ATP10A, ATP6V0A2, ATP9A, ATXN1, AUNIP, AURKB, B4GALNT1, BAMBI, BARD1, BBS12, BBS2, BCAT2, BCKDHA, BCL11A, BEND6, BICC1, BID, BMAL2, BNIP3L, BPHL, BPTF, BRIX1, BST2, BTBD2, BTG3, BTN3A1, BUB1, C11orf52, C18orf54, C19orf18, C1GALT1, C3, C3orf52, CABLES1, CACHD1, CACNB3, CADM1, CALB1, CALCOCO1, CAND2, CAPS, CARD8, CCDC125, CCDC86, CCDC88A, CCDC92, CCL26, CCNA1, CCNA2, CCND1, CD83, CD9, CD99L2, CDC25A, CDC42BPB, CDCA4, CDCA5, CDCA8, CDCP1, CDH13, CDK19, CDK5RAP3, CELSR2, CENPE, CENPF, CENPI, CENPL, CEP162, CFAP263, CFAP69, CHD6, CHEK1, CHKB, CHST11, CKAP2L, CLCN6, CLDN1, CLDN14, CLIP2, CLIP3, CLK2, CLTCL1, CMPK2, CMTM7, CNIH3, CNOT9, COA7, COL18A1, COL1A1, COL1A2, COL7A1, CPA4, CRADD, CRIP2, CRISPLD2, CRYAB, CRYL1, CTNNBIP1, CTPS1, CUL7, CUX1, CXCL2, CXCL8, CXXC5, CYFIP2, CYP1B1, CYP27C1, DACT1, DCDC2, DCLK1, DCLRE1B, DCUN1D3, DDIAS, DDX21, DDX60L, DENND2B, DGLUCY, DHX32, DHX33, DIAPH2, DIXDC1, DNAAF11, DNAL4, DNMT3B, DOCK1, DORIP1, DPYD, DSCC1, DST, DUSP3, DUSP4, DVL3, DYNC2LI1, DYNLT2B, DZIP1, DZIP1L, E2F1, E2F7, E2F8, EBF4, EEA1, EFCAB7, EFEMP2, EFHC1, EFNA1, EFNA4, EHBP1, EID3, ELFN2, ELL2, ELOVL6, ENG, EPB41L1, EPS8L2, EPSTI1, ERCC5, ERCC6L, ERMAP, ESCO2, ETV2, ETV5, EVL, EYA4, EZH1, F12, FADS2, FAM114A1, FAM234A, FAM8A1, FANCE, FANK1, FARS2, FARSB, FBRSL1, FCSK, FEN1, FHDC1, FIGNL1, FIRRM, FKBP7, FNBP4, FOLR1, FOSL1, FOXO4, FUT4, FXYD2, FZD2, GAA, GABBR1, GADD45A, GALNS, GALNT3, GAN, GATA6, GATD1, GBP2, GBP3, GCC2, GCH1, GCLM, GCNT1, GDA, GGPS1, GINS2, GIP, GLIPR1, GLIPR2, GLT8D2, GOLGA2, GOLGA8A, GOLGB1, GPR3, GPR68, GPRC5C, GRAMD4, GRB10, GRWD1, GSDMB, GSE1, GSTO2, GSTT1, GTSE1, H2AC16, H2BC12, HAUS2, HAUS8, HBEGF, HBP1, HCFC1R1, HGSNAT, HMGA1, HMGA2, HMGCS1, HNF1B, HOOK2, HOXB3, HOXB8, HOXD9, HRH1, HROB, HSD17B11, HSD17B6, HSF2BP, HTRA1, HYCC1, IDH2, IFI27, IFI35, IFI44, IFI6, IFIH1, IFIT1, IFT172, IFT74, IFT80, IFT88, IGDCC4, IGFBP5, IGIP, IL32, IL6, INHBA, INHBE, INSIG1, IRAK2, IRF7, IRF9, ISG15, ITPR1, ITPRIP, IVNS1ABP, KBTBD3, KCNMB4, KDM4B, KDM5B, KIAA0319L, KIF12, KIF16B, KIT, KIZ, KLF10, KLHDC9, KLHL24, KRT80, KRT81, KRT86, LAMA5, LAMC2, LAP3, LARP7, LENG8, LETM2, LFNG, LIF, LIMA1, LIN9, LNPEP, LRIG3, LRP12, LRR1, LRRC17, LRRC27, LRRC37A3, LUM, LYAR, LYPD1, MAGEB2, MAGED1, MAGED2, MAGEH1, MAGI2, MAK16, MAL2, MAN2B2, MANSC1, MAP4, MAP9, MASTL, MATCAP1, MATN3, MB21D2, MBOAT1, MECOM, MED11, MED24, MEGF9, MEIS1, MFAP3L, MFAP5, MICAL3, MIS18A, MITF, MKI67, MLLT3, MLLT6, MMD, MMP13, MMP19, MOCOS, MOSPD3, MOXD1, MPDZ, MPV17L, MRAP2, MSX2, MT1F, MTARC2, MTBP, MTFP1, MUC1, MVP, MXD1, MYC, MYD88, MYL5, MYL6B, MYLK, MYO5C, NADSYN1, NAMPT, NATD1, NAV1, NCAPH, NCEH1, NCOA7, NCOR1, NEMF, NEMP1, NFE2L3, NFIA, NFKBIA, NHSL3, NINL, NIP7, NIPAL3, NIPSNAP1, NMRK1, NOC3L, NOCT, NOP16, NPNT, NRBP2, NREP, NT5E, NUAK2, NUCB1, NUDT15, NUMA1, NUP155, NUP35, OAF, OCEL1, ODAD4, ODC1, OLFML2A, OLFML3, ORC6, OS9, OSBPL3, OSBPL5, OSGIN1, PABPC1L, PAK1IP1, PANX1, PANX2, PAQR3, PAQR7, PARP12, PARP9, PATJ, PCDHB13, PCDHB14, PCDHB15, PCDHB2, PCED1B, PCMTD1, PCNT, PCOLCE2, PDCD4, PDE12, PEG10, PEX11G, PEX39, PF4V1, PGAP3, PGRMC2, PHACTR4, PHF21A, PHF3, PHLDB1, PHYKPL, PID1, PIK3C2B, PILRB, PIM3, PITPNC1, PKMYT1, PLAC8, PLAT, PLAU, PLAUR, PLEKHO2, PLGRKT, PM20D1, PMAIP1, PMEPA1, PNRC1, POLE2, POLR1G, POLR3G, POLR3K, PPIF, PPM1N, PPP1R15A, PRIM2, PRKAG2, PROSER2, PRRX2, PSG9, PSTK, PTGES, PTGR2, PTMS, PTPN13, PTPRM, PXDN, PYROXD2, QPCT, QPRT, QTRT2, RAD18, RAD51AP1, RALGPS1, RARRES2, RASD2, RASSF2, RASSF7, RBKS, RBM47, RBM6, RBMS3, RBP7, RECK, RFC3, RFWD3, RGS2, RHEX, RIGI, RILPL1, RMI2, RNF182, RNF212, RPGRIP1L, RPL22L1, RPP25, RPP40, RRBP1, RRP15, RRP9, RSPH3, RSRP1, RTTN, S100P, SAMHD1, SAMTOR, SATB2, SCFD2, SCN2A, SCRN2, SDC2, SELENOM, SEMA3B, SEMA6B, SERPINB5, SFN, SFR1, SGK1, SGSH, SGSM2, SGSM3, SH2B3, SH3BGRL, SH3GL3, SH3RF3, SHCBP1, SHF, SHISA2, SIPA1L2, SKIC3, SLC10A4, SLC12A8, SLC16A5, SLC22A1, SLC22A3, SLC25A33, SLC26A11, SLC27A1, SLC2A10, SLC31A2, SLC35F3, SLC35G2, SLC3A2, SLC44A3, SLC48A1, SLC4A3, SLC5A2, SLCO4A1, SMAD3, SMARCA1, SMARCD3, SMIM14, SMIM29, SNX8, SOX12, SP110, SPACA9, SPATA20, SPATA7, SPCS3, SPRTN, SPRY2, SPRY4, SRFBP1, SRM, SSBP2, STAMBPL1, STARD9, STAT1, STEAP1, STIL, STK36, STX3, SULF2, SUSD1, SUSD5, SVIL, TAF4B, TBCK, TCEAL4, TCEAL6, TCF19, TCTN1, TEX30, TFAP2A, TFEB, THAP10, TIGAR, TIMM10, TIMM8A, TINAGL1, TIPARP, TIPIN, TJP2, TLE2, TMEM101, TMEM158, TMEM187, TMEM201, TMEM47, TMEM51, TMEM8B, TMSB15B, TNC, TNFSF10, TNNT1, TNRC6B, TNS2, TNS3, TOP6BL, TPD52L1, TRHDE, TRIB3, TRIM21, TRIM52, TRIM6-TRIM34, TRPM4, TRPS1, TRPV1, TSPAN1, TSTD1, TTC3, TTC32, TUBA1A, TUBA4A, TUT4, TXNIP, TXNRD2, UBASH3B, UBIAD1, UGCG, ULBP2, ULK1, URB2, UTP15, VAV1, VCAN, VEGFC, VPS37D, VPS39, VRK1, WDR19, WDR76, WDR77, WDR91, WFDC2, WIPI1, WNT5A, WSB1, XAF1, YBX2, ZC3H12A, ZC3H12C, ZFAND2A, ZFP82, ZHX2, ZKSCAN1, ZMYM3, ZNF200, ZNF239, ZNF25, ZNF251, ZNF257, ZNF267, ZNF302, ZNF320, ZNF337, ZNF362, ZNF418, ZNF439, ZNF497, ZNF512B, ZNF570, ZNF580, ZNF610, ZNF629, ZNF652, ZNF670, ZNF692, ZNF697, ZNF789, ZNF83, ZNF850, ZPR1, ZSCAN31

Column: pone.0027355.s005.xls-SKBR3_Genes-Unnamed_22
Genes (569): ABCA3, ABLIM1, ACSF2, ACSL5, ADAMTS5, ADGRA2, ADGRE1, ADGRG1, ADGRG6, ADGRL2, ADIRF, ADRB2, ADTRP, AEN, AFP, AHNAK2, ALDH1A3, ALG10, ALPK1, AMACR, ANKRD12, ANXA2R, APOBEC3B, APOBEC3G, APOL1, ARHGAP11A, ARHGAP19, ARHGEF17, ARHGEF26, ARHGEF39, ARHGEF6, ARMH4, ASF1B, ASIC1, ASS1, ATP9A, ATXN1, AUNIP, AURKB, B4GALNT1, BARD1, BBS12, BBS2, BCKDHA, BCL11A, BEND6, BICD1, BID, BOD1L1, BPHL, BPTF, BRIX1, BST2, BTBD2, BUB1, C11orf52, C18orf54, C19orf18, C1RL, C3orf52, CABLES1, CACHD1, CADM1, CALB1, CALCOCO1, CAND2, CAPS, CBLN2, CCDC125, CCDC86, CCDC92, CCL26, CCN2, CCNA1, CCNA2, CCND1, CCT6B, CD83, CD9, CD99L2, CDC25A, CDC7, CDCA4, CDCA5, CDCA8, CDCP1, CDH13, CDH16, CDK5RAP3, CDKN1B, CDKN2D, CELSR2, CENPI, CENPL, CFAP263, CFAP69, CFB, CHEK1, CHKB, CHST11, CKAP2L, CLDN1, CLDN2, CLIP3, CLTCL1, CMPK2, CMTM7, CNIH3, COA7, COL18A1, COL1A2, CPA4, CRIP2, CRISPLD2, CRYAB, CRYL1, CTNNBIP1, CTXN1, CUL7, CXCL2, CXXC5, CYP1B1, CYP27C1, DCDC2, DCLK1, DCLRE1B, DDIAS, DDX21, DDX60L, DENND2B, DGLUCY, DHX32, DIXDC1, DNAL4, DORIP1, DPYD, DSCC1, DUSP3, DUSP4, DYNC2LI1, DZIP1, E2F1, E2F7, E2F8, EBF4, EFEMP2, EFHC1, EFNA1, EFNA4, EID3, ELFN2, ELL2, ELOVL6, ENG, ENGASE, EPHA4, EPSTI1, ERCC6L, ESCO2, ETFRF1, ETV2, EVL, EYA4, F12, FADS2, FAM234A, FAM78A, FAM89B, FAM8A1, FANCE, FANK1, FCSK, FEN1, FHDC1, FIGNL1, FKBP7, FOLR1, FOSL1, FOXO4, FUT4, GAA, GABARAPL1, GABBR1, GADD45A, GALNS, GALNT12, GALNT3, GATD1, GCC2, GCH1, GCNT1, GDA, GINS2, GJA1, GLIPR2, GLRX, GLS, GLT8D2, GOLGA2, GOLGA8A, GOLGB1, GPR3, GPRC5C, GRAMD4, GRB10, GSDMB, GSE1, GSTO2, GSTT1, GTSE1, HAS3, HAUS2, HAUS8, HBEGF, HBP1, HCFC1R1, HGSNAT, HMGA1, HMGA2, HMGCS1, HNF1B, HOOK2, HPGD, HROB, HSD17B11, HSD17B6, HSF2BP, HTRA1, IFFO2, IFI27, IFI35, IFI44, IFI6, IFIH1, IFIT1, IFT172, IFT74, IGIP, IL32, IL6, INHBA, INSIG1, INSR, IRAK2, IRF7, IRF9, ISG15, ITPR1, ITPRIP, IVNS1ABP, JCAD, KBTBD3, KDM5B, KIF12, KIFC2, KIZ, KLHDC9, KRT81, KRT86, LAMA5, LAMC2, LAP3, LENG8, LIAT1, LIF, LIMA1, LIN9, LMBRD1, LRIG3, LRR1, LRRC17, LRRC27, LRRC37A3, LYAR, LYPD1, MAGEB2, MAGED1, MAGED2, MAGEH1, MAGI2, MAL2, MARCKSL1, MASTL, MATCAP1, MB21D2, MBOAT1, MCM4, MED24, MEGF9, MEIS1, MFAP3L, MFAP5, MIS18A, MKI67, MMP13, MMP19, MOSPD3, MPV17L, MRAP2, MT1F, MTARC2, MTBP, MTFP1, MUC1, MVP, MYC, MYD88, MYL5, NADSYN1, NATD1, NAV1, NCAPH, NCEH1, NEIL1, NEMP1, NFE2L3, NFKBIA, NID2, NINL, NIP7, NIPAL3, NIPSNAP1, NMRK1, NOC3L, NOCT, NOP16, NPNT, NRBP2, NREP, NT5E, NUAK2, NUCB1, NUDT15, NUF2, NUMA1, ODC1, OLFML2A, OLFML3, ORC6, OSBPL3, PABPC1L, PACS2, PADI2, PAK1IP1, PANX2, PAQR7, PARP12, PARP9, PATJ, PCDHB13, PCDHB14, PCDHB15, PCDHB2, PCED1B, PCMTD1, PCOLCE2, PDCD4, PEG10, PEX11G, PEX39, PF4V1, PHF21A, PHLDB1, PHYKPL, PID1, PILRB, PIM3, PITPNC1, PKMYT1, PLAC8, PLAT, PLAUR, PLK4, PLS1, PMAIP1, PMEPA1, PNRC1, POLE2, POLQ, POLR1G, POLR3G, POLR3K, PPARG, PPIF, PRDM1, PRIM2, PRKAG2, PROSER2, PSG4, PSG9, PSTK, PTGES, PTMS, PTPN13, PTPRM, PXDN, PYROXD2, QPCT, QPRT, RAB3B, RAD18, RAD51AP1, RALGDS, RALGPS1, RASD2, RASSF2, RBKS, RBM47, RBMS3, RBP7, RECK, RFC3, RFWD3, RGS2, RHEX, RIGI, RMI2, RPL22L1, RPP25, RPP40, RRBP1, RRP15, RRP9, RSPH3, RSRP1, RTTN, S1PR1, SAMD9, SAMD9L, SAMHD1, SAMTOR, SATB2, SCN2A, SCRN2, SDC2, SEMA3B, SERPINB5, SERTAD4, SFN, SFR1, SGK1, SGK2, SGSH, SGSM2, SH2B3, SH3BGRL, SH3GL3, SH3RF3, SHCBP1, SHF, SIPA1L2, SLC10A4, SLC16A5, SLC22A3, SLC24A3, SLC27A1, SLC2A10, SLC2A12, SLC31A2, SLC44A3, SLC4A3, SLC5A2, SLCO4A1, SLITRK5, SMAD3, SMIM14, SMIM29, SNX8, SOX12, SP110, SPACA9, SPATA20, SPATA7, SPCS3, SPRY2, SPRY4, SRFBP1, SRM, SSBP2, STAMBPL1, STAT1, STEAP1, STEAP3, STIL, STK36, STX3, SULF2, SUSD1, SUSD5, TAF4B, TBC1D12, TCEA3, TCEAL6, TCF19, TCTN1, TEX30, TFEB, TIGAR, TIMM8A, TINAGL1, TIPIN, TJP2, TLE2, TMEM101, TMEM154, TMEM158, TMEM187, TMEM47, TMEM51, TMSB15B, TNC, TNNT1, TNS2, TNS3, TOP6BL, TPD52L1, TRIM13, TRIM21, TRIM22, TRIM52, TRIM6-TRIM34, TRPM4, TRPS1, TRPV1, TSPAN1, TSTD1, TTC3, TTC32, TUBA1A, TUBA4A, TXNIP, UBASH3B, UBIAD1, ULBP2, ULK1, URB2, VAV1, VCAN, VEGFA, VEGFC, VPS37D, VRK1, WDR19, WDR76, WDR77, WIPI1, WNT5A, WSB1, XAF1, ZC3H12C, ZFHX4, ZFP3, ZFTRAF1, ZKSCAN1, ZNF280D, ZNF302, ZNF350, ZNF362, ZNF439, ZNF493, ZNF512B, ZNF610, ZNF670, ZNF692, ZNF697, ZNF789, ZNF83, ZNF850, ZSCAN31

Column: pone.0027355.s005.xls-SKBR3_Genes-Unnamed_26
Genes (382): ABCA3, ACSF2, ACSL5, ADAMTS5, ADGRE1, ADGRG1, ADGRG6, ADGRL2, ADIRF, ADTRP, AEN, AHNAK2, AKAP12, ALDH1A3, AMACR, ANXA2R, ARHGEF26, ARHGEF39, ARHGEF6, ASS1, ATAD2, ATP9A, AUNIP, AURKB, B4GALNT1, BARD1, BBOF1, BBS12, BCKDHA, BCL11A, BEND6, BRCA1, BTBD2, BUB1, C11orf52, C12orf57, C18orf54, C19orf18, C1RL, C2orf81, C3orf52, CABLES1, CACHD1, CACNA2D3, CALB1, CALCOCO1, CAND2, CAPS, CBLN2, CCNA1, CCNA2, CCND1, CCNG2, CCT6B, CD9, CD99L2, CDC25A, CDC7, CDCA5, CDCP1, CDH13, CDH16, CDKN1A, CENPE, CENPI, CENPK, CEP72, CFB, CHEK1, CHST11, CKAP2L, CLDN2, CLYBL, CMPK2, CMTM7, CPA4, CRIP2, CRYAB, CRYL1, CTNNBIP1, CYP1B1, CYP27C1, DCLK1, DDIAS, DENND2B, DGKI, DNA2, DNAL4, DORIP1, DSCC1, DZIP1, E2F1, E2F7, E2F8, EFEMP1, EFEMP2, EFNA1, EID3, ELFN2, ELL2, ENG, EPHA4, EPSTI1, ERCC6L, ESPL1, ETFRF1, ETV2, EYA4, F12, FAM89B, FANCE, FANK1, FBXO32, FBXO43, FEN1, FGF5, FHDC1, FIGNL1, FKBP7, FLRT2, FMNL1, FNDC1, FOLR1, FOSL1, FOXO4, GAA, GADD45A, GALNT3, GCH1, GCNT1, GDA, GINS2, GJA1, GLIPR2, GLRX, GLS, GLT8D2, GPRC5C, GSDMB, GSE1, GSTT1, GTSE1, H2BC5, HAUS8, HBEGF, HCFC1R1, HGSNAT, HMGA1, HOGA1, HOOK2, HPGD, HROB, HSD17B6, HSF2BP, HTRA1, IFI27, IFI44, IFI6, IFIH1, IFIT1, IFT140, IGDCC4, IGIP, IL32, IL6, INHBE, IRAK2, IRF9, IRS1, ISG15, ITPR1, IVNS1ABP, JCAD, JUP, KBTBD3, KDM5B, KIF12, KIF15, KIF23, KIFC1, KIT, KLHL24, KNTC1, KRT81, LACTB2, LAMC2, LIF, LIMA1, LIN9, LRIG3, LRR1, LRRC17, LRRC27, LRRC37A3, LYAR, LYPD1, MAGEB2, MAGEH1, MAGI2, MAL, MAL2, MASTL, MATN3, MB21D2, MBD5, MCM3, MCM4, MCM6, MCM8, MED24, MEGF9, MEIS1, MFAP3L, MFAP5, MIS18A, MITF, MKX, MMP13, MOSPD3, MPV17L, MRAP2, MT1F, MUC1, MVP, MYL5, NATD1, NCAPH, NEMP1, NFE2L3, NID2, NIPAL3, NIPSNAP1, NMRK1, NOC3L, NPNT, NREP, NUAK2, NUDT15, NUF2, OLFML3, ORC6, OSBPL3, PADI2, PAQR7, PCDHB10, PCDHB14, PCDHB15, PCDHB2, PDCD4, PDSS1, PEG10, PEX11G, PEX39, PF4V1, PIGZ, PKIA, PKMYT1, PLAC8, PLAT, PLAUR, PLK4, PMEPA1, PNRC1, POLD4, POLE2, POLQ, POLR3G, PPM1N, PRDM1, PROSER2, PSG4, PSG9, PSTK, PTGES, PXDN, PYROXD2, QPCT, QPRT, RAB32, RAD51AP1, RAD54L, RASD2, RASSF2, RBKS, RBM47, RBP7, RFC3, RGS2, RHEX, RIGI, RMI2, RNF207, RPP25, S1PR1, SAMD9L, SAMHD1, SCG5, SCN2A, SEC31B, SERPINB5, SERTAD4, SFN, SGSH, SH3BGRL, SH3RF3, SHCBP1, SHF, SIPA1L2, SLC10A4, SLC22A3, SLC24A3, SLC26A11, SLC27A1, SLC2A10, SLC2A12, SLC44A3, SLC48A1, SLCO4A1, SLITRK5, SMC2, SMIM14, SMOC1, SNX8, SPACA9, SPATA20, SPSB1, SSBP2, STAMBPL1, STEAP1, STEAP3, STIL, STRIP2, STX3, SULF2, SUSD1, SYNE1, SYTL2, TACC3, TAF4B, TBC1D12, TCF7, TCP11L1, TFEB, TIGAR, TINAGL1, TIPIN, TJP2, TMEM101, TMEM154, TMEM187, TMEM47, TMPO, TMSB15B, TNC, TNNT1, TNS3, TPD52L1, TRIM13, TRPS1, TSHZ3, TSPAN1, TSTD1, TTC32, TTF2, TUBA1A, TUBA4A, TXNIP, URB2, VAV1, VPS37D, VRK1, WDR76, WNT5A, XAF1, YPEL2, ZFHX4, ZFP2, ZNF117, ZNF610, ZNF850, ZNF862, ZSCAN31
